Paper: PMC6376026
Gene lists read by software from the paper's tables and supplementary files (Rummagene). Names were converted to human gene symbols, whatever the organism studied; row order is not kept.

Column: 41598_2019_38890_MOESM3_ESM.xls-Kinase_groups_identified-Kinase_Name; 41598_2019_38890_MOESM2_ESM.xls-Kinase_groups_identified-Kinase_Name
Caption: of motif-x to determine the amino acid sequence patterns resulted in the identification of **2**  Supplemental Table 2
Genes (59): AAK1 BCKDK BMP2K CDK11A CDK16 CDK18 CLK1 CLK2 DAPK2 DDR2 FER FES FGR FLT1 GAK GSK3B HCK MAP2K4 MAP3K2 MAP3K5 MAP3K9 MAP4K5 MAST2 MAST3 MELK MET MTOR MYO3A NEK1 NPR2 NRBP2 PAK2 PDK1 PRKAA2 PRKG2 PTK7 RAF1 RIPK2 RIPK4 RPS6KA2 RPS6KA3 RPS6KB2 SGK3 SIK2 SIK3 SMG1 SRPK1 STK10 STK11 SYK TAOK2 TBK1 TEK TESK2 TLK1 TYRO3 UHMK1 ULK2 VRK3
